Gene lists read by software from the paper's tables and supplementary files (Rummagene). Names were converted to human gene symbols, whatever the organism studied; row order is not kept.

Genes (15): CCR7 IL23R IL4 IL13 IL10 TNFRSF4 IL12RB1 CD40LG CD4 ITGB2 DPP4 CD8A IL17A KLRB1 CD27
Column: pone.0047578.s002.docx-0-Specifty
Caption: 4°C, and stained with anti-CD3 PacificBlue (PB), anti-CD4-PerCP-Cy5.5, anti-CD8-PeCy7, anti-CD19-APC-Cy7 and dead/live staining dye (**Table S2**)  Specifications of the antibodies and other reagents used to stain cells for flow cytometry. (DOCX)  Click here for additional data file

Genes (14): TBX21 IL17A TGFB1 PRF1 IL17F RORC GATA3 IL4 IL5 IFNG FOXP3 IL10 TNF IL22
Column: pone.0047578.s001.docx-0-Symbol
Caption: 7500 Real Time PCR System (Applied Biosystems) using predesigned and validated primers (Applied Biosystems; **Table S1**)  Targets used in gene expression analysis by PCR. (DOCX)  Click here for additional data file

Paper: PMC3511477
